Paper: PMC7606992
Gene lists read by software from the paper's tables and supplementary files (Rummagene). Names were converted to human gene symbols, whatever the organism studied; row order is not kept.

Column: fimmu-11-585034.nxml--Name
Caption: the biological enrichment analysis of the 24 hub genes using the online tool (http://www.ncbi.nlm.nih.gov/gene) (**Table 1**)  The function of hub genesFYNHSPA8CCND1GRIA1TLR2B2MAIF1MAP2OLIG2CXCL10GCH1FCGR1AC3AR1TUBA1ACCT3HMOX1GNG7C1RBST2CYP19A1GRIA2MNDAMAFTRIM21
Genes (24): AIF1 B2M BST2 C1R C3AR1 CCND1 CCT3 CXCL10 CYP19A1 FCGR1A FYN GCH1 GNG7 GRIA1 GRIA2 HMOX1 HSPA8 MAF MAP2 MNDA OLIG2 TLR2 TRIM21 TUBA1A
